Paper: PMC10030706
Source: Rummagene, which extracts columns of genes from supplementary tables. Genes are given as human symbols even where the study used another organism, and not in the table's order.

Column: Table2.XLSX-jVenn-WGCNA
Caption: Click here for additional data file
Genes (538): AATF, ABLIM2, ACBD4, ACOT4, ADAMTSL2, ADD1, ADGRL1, ADORA2A, AFAP1, AKAP14, AKIP1, ALAD, AMOTL1, ANKFY1, ANKIB1, ANKRD12, ANTKMT, ARHGAP26, ARHGEF18, ARID1A, ARMC1, ARMCX5, ASB12, ASCC3, ATOH1, ATP1B3, ATP2A2, ATP5MJ, AZI2, B4GALT3, BAZ1B, BCL3, BCL7A, BCOR, BGLAP, BLVRA, BRD3, BRD7, BRSK2, BTD, BTF3, C16orf89, C16orf90, C19orf38, C1QB, C1QL2, C1QTNF1, C1QTNF5, C1QTNF8, C1orf54, C1orf94, CABYR, CALCR, CALHM6, CARD11, CARNS1, CASP5, CATSPER3, CBLC, CBX7, CCDC134, CCDC32, CCDC7, CCDC70, CCNB1IP1, CCNE1, CCNH, CCNO, CD101, CD177, CD200, CD27, CD3D, CD3E, CDA, CDC27, CDCA4, CDK20, CDK3, CEACAM20, CEACAM4, CFAP68, CGAS, CGREF1, CHAC1, CHD1L, CHEK1, CHID1, CHRNB4, CHTF8, CIAO1, CIAO2A, CIZ1, CLASRP, CLPSL1, CMAS, CNGA3, CNIH1, CNKSR1, CNN1, CNOT1, COL13A1, COL6A1, COLQ, COMMD7, COPS8, COPS9, CORO1B, CPSF1, CREG1, CROCC, CRYAA, CSAG3, CSF2RA, CSNK1E, CSRNP2, CST11, CTXN1, CXCL6, CXCL8, CXCR4, CYGB, DACH1, DCP1B, DCUN1D4, DDIT4L, DDTL, DEFB136, DENND4B, DHCR7, DHRS4L2, DMP1, DOCK9, DPM2, DPP9, DPRX, DPY19L2, DSN1, DUSP10, DVL1, DYNLT4, DZIP1L, EDARADD, EDDM3B, EDF1, EEA1, EGFR, EGR1, EHD1, EID2, EIF1AY, EIF3J, ELP3, EMC3, ENOPH1, EP400, EPB41L1, ETV2, ETV6, EXOC7, FAM107B, FAM110B, FAM120C, FAM216A, FAM3B, FAM53A, FANCC, FARP1, FCRLB, FEN1, FEZF1, FGD4, FGFR1OP2, FGFR4, FKRP, FMR1NB, FOLR2, FREM2, FYRD1, FZD8, GABRA3, GALNT12, GATA2, GCLM, GGA3, GHDC, GJB1, GJB6, GJD3, GLIS3, GM2A, GNA11, GNA15, GOT1, GPATCH1, GPC6, GPR37L1, GPR68, GRAP2, GTPBP4, GUCA2A, GYPE, H4C3, HAAO, HBM, HBP1, HCK, HDAC6, HEXIM1, HINFP, HOXC11, HPSE, HSD17B7, HSD3B7, HSPH1, HUS1B, HYDIN, HYOU1, ID4, IFIT1B, IFNA7, IGFLR1, IGIP, IK, IL20RA, IL21, IL21R, IL22, IL32, IMP4, INPP1, INTS12, INVS, IQSEC3, ISG20, ITGA3, ITGB1, ITPRID2, JAML, JCAD, JSRP1, JTB, KCNAB3, KCNK15, KCTD17, KEL, KIAA0040, KIAA0753, KIF15, KLC2, KLK1, KPTN, KRT17, KRTAP15-1, KRTAP4-7, KRTAP5-6, LAT2, LCN6, LDB2, LDOC1, LILRA4, LIN54, LONP2, LPAR5, LRIG3, LRRC40, LRRC75A, LTB, M6PR, MACROH2A2, MAGEF1, MAML1, MAPKAPK5, MB, MBD1, MCM4, MCUR1, MED12L, MED31, MEDAG, MEGF10, MEX3C, MIEF1, MITD1, MMD, MOB2, MOSPD1, MRGPRG, MT3, MTA3, MTMR11, MTNAP1, MUC16, MYCBPAP, MYL9, NAA40, NAPRT, NAV2, NBPF15, NBPF3, NBPF6, NFAM1, NFE2L1, NHLRC2, NKAPD1, NKD1, NOP56, NPM2, NPM3, NPTXR, NR3C1, NRF1, NRG2, NRM, NRROS, NSMF, NT5C3B, NTNG2, NTRK3, OGFRL1, OR10G2, OR2G6, OR2T12, P2RX5, P2RY4, PADI6, PAK4, PARD3B, PARD6A, PATZ1, PCDHA10, PCDHGC3, PCED1A, PCGF1, PCK1, PEPD, PHF8, PIGC, PIP, PIP4K2C, PITPNM2, PLEKHF2, PLEKHG7, PLET1, PNPLA3, PNPLA4, POMT1, PPM1B, PPP1R13L, PPP2R2A, PPP4R2, PQBP1, PRADC1, PRAMEF22, PRELID3B, PREP, PRKCB, PRKCSH, PRKRA, PROK1, PRORP, PRPF40B, PRPSAP2, PRX, PRY2, PSMA3, PSMG1, PSTPIP1, PTEN, PTGER1, PTGR1, PTPRF, PTTG1, PXN, RABL2B, RAC3, RAD21, RAI14, RANBP1, RANGRF, RARRES2, RASGEF1B, RBM12B, RBPMS, RDM1, RETN, RFLNB, RFWD3, RFX8, RHOBTB2, RMI1, RNASEH2B, RNF24, RNFT1, RPS6KA5, RPSA, RSRC1, RUFY3, RUNDC3A, RUNX1, SAA2, SAMD9L, SARNP, SAT1, SCAND3, SCGB1A1, SCIMP, SEC11C, SEC22A, SEMA4D, SEPHS2, SERINC2, SERPINE1, SERPINF1, SGMS2, SGSM1, SIGLEC10, SLC16A11, SLC17A9, SLC23A2, SLC26A11, SLC38A4, SLC45A4, SLC4A10, SLC6A1, SLC6A20, SLCO4C1, SMDT1, SMG8, SMG9, SMIM14, SMYD1, SNAPC1, SNAPC3, SNN, SOX15, SPACA3, SPAG1, SPATA31E1, SPDYA, SPMIP6, SPMIP8, SPSB2, SRD5A1, SS18L1, STARD13, STK16, STMN1, STPG1, SULT1A2, SV2B, SYNGR4, SYVN1, TAAR8, TAF1D, TAF9, TARBP2, TARP, TBC1D22B, TBL1X, TCF20, TCF7L2, TDRD3, TEKTIP1, TET1, TEX14, TFCP2L1, TGIF2LY, TGM5, THRAP3, TJP1, TLK2, TLN1, TMEM14B, TMEM201, TMEM243, TNNT1, TNS2, TOR2A, TOX4, TP53INP2, TPSB2, TRAF3IP2, TRAF4, TRAFD1, TRAPPC14, TRAPPC8, TRIM11, TRIM34, TRIM41, TROAP, TSC22D2, TSC22D3, TUBGCP5, TXNDC17, TYMS, U2AF2, UACA, UBAC2, UBE2J2, UBL5, UBTD1, UMOD, UNC119B, UPK3BL1, USO1, USP51, UTP11, VCL, VPS37A, WBP4, WDFY3, WDR11, WDR46, WFDC10B, WFDC11, WNT5A, XPO4, XTBD1, ZAP70, ZCCHC17, ZDHHC7, ZMYND8, ZNF107, ZNF17, ZNF267, ZNF277, ZNF286A, ZNF345, ZNF37A, ZNF407, ZNF544, ZNF557, ZNF598, ZNF609, ZNF687, ZNF784, ZNF844

Column: Table2.XLSX-jVenn-Mito_Genes
Caption: Click here for additional data file
Genes (1076): AADAT, AARS2, AASS, ABAT, ABCA9, ABCB10, ABCB6, ABCB7, ABCB8, ABCD2, ABCD3, ABHD10, ABHD11, ACAA1, ACAA2, ACACA, ACACB, ACAD10, ACAD8, ACAD9, ACADL, ACADM, ACADS, ACADVL, ACAT1, ACCS, ACLY, ACO2, ACOD1, ACOT11, ACOT13, ACOT2, ACOT7, ACOT9, ACP6, ACSF2, ACSF3, ACSL1, ACSL6, ACSM1, ACSM2A, ACSM2B, ACSM3, ACSM4, ACSM5, ACSS1, ACSS3, ADCK1, ADCK2, ADCK5, ADCY10, ADHFE1, AFG1L, AFG3L2, AGMAT, AGPAT4, AGPAT5, AGXT, AGXT2, AHCYL1, AIFM2, AIFM3, AK2, AK3, AK4, AKAP1, AKAP10, AKR1B10, AKR7A2, ALAS1, ALAS2, ALDH18A1, ALDH1B1, ALDH1L1, ALDH1L2, ALDH2, ALDH3A2, ALDH4A1, ALDH5A1, ALDH6A1, ALDH7A1, ALDH9A1, ALKBH1, ALKBH7, AMT, ANGEL2, ANTKMT, APEX1, APOO, APOOL, ARF5, ARG2, ARL2, ARMC10, ARMCX1, ARMCX2, ARMCX3, ARMCX6, ASPNAT, ATAD1, ATAD3B, ATP23, ATP5F1A, ATP5F1B, ATP5F1C, ATP5F1D, ATP5F1E, ATP5IF1, ATP5MC1, ATP5MC2, ATP5MC3, ATP5ME, ATP5MF, ATP5MF-PTCD1, ATP5MG, ATP5MJ, ATP5MK, ATP5PB, ATP5PD, ATP5PF, ATP5PO, ATPAF1, ATPAF2, ATPSCKMT, AUH, AURKAIP1, BAD, BAK1, BAX, BBC3, BCAT2, BCKDHA, BCKDHB, BCKDK, BCL2, BCL2A1, BCL2L1, BCL2L10, BCL2L11, BCL2L13, BCL2L2, BCO2, BCS1L, BDH1, BID, BIK, BLOC1S1, BNIP3, BNIP3L, BOK, BOLA1, BOLA3, BPHL, C15orf61, C1QBP, C2orf69, C5orf63, C6orf136, C8orf82, CA5A, CA5B, CASP3, CASP8, CASP9, CAT, CBR4, CCDC127, CCDC51, CCDC90B, CEP89, CHCHD1, CHCHD10, CHCHD2, CHCHD3, CHCHD4, CHCHD5, CHCHD6, CHCHD7, CHDH, CHPT1, CISD1, CISD3, CKMT1A, CKMT1B, CKMT2, CLPB, CLPP, CLPX, CLYBL, CMC1, CMC2, CMC4, CMPK2, COA1, COA3, COA4, COA5, COA6, COA7, COA8, COASY, COMT, COMTD1, COQ10B, COQ2, COQ3, COQ4, COQ5, COQ6, COQ7, COQ8A, COQ8B, COQ9, COX10, COX11, COX14, COX15, COX16, COX17, COX18, COX19, COX20, COX4I2, COX5A, COX5B, COX6A1, COX6A2, COX6B1, COX6B2, COX6C, COX7A1, COX7A2, COX7A2L, COX7B, COX7B2, COX7C, COX8A, COX8C, COXFA4, COXFA4L3, CPOX, CPS1, CPT1A, CPT1B, CPT1C, CPT2, CRAT, CRLS1, CROT, CRY1, CRYZ, CS, CSKMT, CYB5B, CYB5R3, CYC1, CYCS, CYP11A1, CYP11B1, CYP11B2, CYP24A1, CYP27A1, CYP27B1, D2HGDH, DAP3, DARS2, DBI, DCAKD, DCXR, DDX28, DECR1, DELE1, DGLUCY, DGUOK, DHODH, DHRS1, DHRS2, DHRS4, DHTKD1, DHX30, DIABLO, DLAT, DLD, DLST, DMAC1, DMAC2, DMAC2L, DMGDH, DMPK, DNA2, DNAJA3, DNAJC11, DNAJC19, DNAJC28, DNAJC30, DNAJC4, DNLZ, DNM1L, DUS2, DUT, EARS2, ECH1, ECHDC1, ECHDC2, ECHDC3, ECHS1, ECI1, ECI2, ECSIT, EHHADH, ELAC2, ENDOG, EPHX2, ERAL1, ETFA, ETFB, ETFBKMT, ETFDH, ETFRF1, ETHE1, EXD2, EXOG, FABP1, FAHD1, FAHD2A, FAM162A, FAM185A, FARS2, FASN, FASTK, FASTKD1, FASTKD2, FASTKD3, FASTKD4, FASTKD5, FBXL4, FDPS, FDX1, FDX2, FDXR, FECH, FH, FHIT, FIS1, FKBP10, FKBP8, FLAD1, FMC1, FOXRED1, FPGS, FTH1, FTMT, FUNDC1, FUNDC2, FXN, GADD45GIP1, GARS1, GATB, GATC, GATD3, GATM, GCAT, GCDH, GCSH, GDAP1, GFER, GFM1, GFM2, GHITM, GLDC, GLOD4, GLRX2, GLRX5, GLS, GLS2, GLUD1, GLUD2, GLYAT, GLYCTK, GOLPH3, GOT2, GPAM, GPAT2, GPD2, GPT2, GPX1, GPX4, GRHPR, GRSF1, GSR, GSTK1, GSTZ1, GTPBP10, GTPBP3, GTPBP6, GUF1, GUK1, HADH, HADHA, HADHB, HAGH, HAO2, HARS2, HCCS, HDHD3, HDHD5, HEBP1, HEMK1, HIBADH, HIBCH, HIGD1A, HIGD2A, HINT1, HINT2, HINT3, HMGCL, HMGCS2, HOGA1, HPDL, HSCB, HSD17B10, HSD17B4, HSD17B8, HSDL1, HSDL2, HSPA9, HSPD1, HTATIP2, HTD2, HTRA2, IARS2, IBA57, IDE, IDH3A, IDH3B, IDH3G, IDI1, IFI27, IMMP1L, IMMP2L, IMMT, ISCA1, ISCA2, ISOC2, KARS1, KGD4, KMO, KYAT3, L2HGDH, LACTB, LACTB2, LAP3, LARS2, LDHAL6B, LDHB, LDHD, LETM1, LETM2, LETMD1, LIAS, LIG3, LIPT1, LIPT2, LRPPRC, LYPLA1, LYPLAL1, LYRM1, LYRM2, LYRM7, LYRM9, MACROD1, MAIP1, MALSU1, MAOB, MARCHF5, MARS2, MAVS, MCAT, MCCC1, MCCC2, MCCD1, MCEE, MCL1, MCRIP2, MCU, MCUB, MCUR1, MDH2, ME2, ME3, MECR, METAP1D, METTL15, METTL17, METTL4, METTL5, METTL8, MFN1, MGARP, MGME1, MGST1, MGST3, MICOS10, MICOS13, MICU1, MICU2, MICU3, MIEF1, MIEF2, MIGA1, MIGA2, MIMS1, MIMS2, MIPEP, MISO1, MIX23, MLYCD, MMAA, MMAB, MMADHC, MMUT, MOCS1, MPC1, MPC1L, MPC2, MPST, MPV17, MPV17L, MPV17L2, MRM1, MRM2, MRM3, MRPL1, MRPL10, MRPL11, MRPL12, MRPL13, MRPL14, MRPL15, MRPL16, MRPL17, MRPL18, MRPL19, MRPL2, MRPL20, MRPL21, MRPL22, MRPL23, MRPL24, MRPL28, MRPL3, MRPL30, MRPL32, MRPL33, MRPL34, MRPL35, MRPL36, MRPL37, MRPL38, MRPL39, MRPL4, MRPL40, MRPL41, MRPL42, MRPL43, MRPL44, MRPL45, MRPL46, MRPL47, MRPL48, MRPL49, MRPL50, MRPL51, MRPL53, MRPL54, MRPL55, MRPL57, MRPL58, MRPL9, MRPS10, MRPS11, MRPS12, MRPS14, MRPS15, MRPS16, MRPS18A, MRPS18B, MRPS18C, MRPS2, MRPS21, MRPS22, MRPS23, MRPS24, MRPS25, MRPS26, MRPS27, MRPS28, MRPS30, MRPS31, MRPS33, MRPS34, MRPS5, MRPS6, MRPS7, MRPS9, MRRF, MRS2, MSRA, MSRB2, MSRB3, MT-ATP6, MT-ATP8, MT-CO1, MT-CO2, MT-CO3, MT-CYB, MT-ND1, MT-ND2, MT-ND3, MT-ND4, MT-ND4L, MT-ND5, MT-ND6, MTARC1, MTARC2, MTCH1, MTCH2, MTERF1, MTERF2, MTERF3, MTERF4, MTFMT, MTFP1, MTFR1, MTFR1L, MTFR2, MTG1, MTG2, MTHFD1L, MTHFD2, MTHFD2L, MTHFS, MTIF2, MTIF3, MTO1, MTPAP, MTRES1, MTRF1, MTRF1L, MTRFR, MTX1, MTX2, MTX3, MUL1, MUTYH, MYG1, MYO19, NADK2, NARS2, NAXD, NAXE, NBR1, NDUFA1, NDUFA10, NDUFA11, NDUFA12, NDUFA13, NDUFA2, NDUFA3, NDUFA5, NDUFA6, NDUFA7, NDUFA8, NDUFA9, NDUFAB1, NDUFAF1, NDUFAF2, NDUFAF3, NDUFAF4, NDUFAF5, NDUFAF6, NDUFAF7, NDUFAF8, NDUFB10, NDUFB11, NDUFB2, NDUFB3, NDUFB4, NDUFB5, NDUFB6, NDUFB7, NDUFB8, NDUFB9, NDUFC2, NDUFS1, NDUFS2, NDUFS3, NDUFS4, NDUFS5, NDUFS6, NDUFS7, NDUFS8, NDUFV2, NDUFV3, NEU4, NFS1, NFU1, NIF3L1, NIPSNAP1, NIPSNAP2, NIPSNAP3A, NIPSNAP3B, NIT1, NLN, NLRX1, NME3, NME4, NME6, NMNAT3, NNT, NOA1, NOCT, NRDC, NSUN3, NSUN4, NT5DC2, NT5DC3, NT5M, NTHL1, NUBPL, NUDT13, NUDT19, NUDT2, NUDT5, NUDT6, NUDT8, NUDT9, OAT, OCIAD1, OCIAD2, OGDH, OGDHL, OGG1, OMA1, OPA1, OPA3, OSBPL1A, OSGEPL1, OTC, OXA1L, OXCT1, OXCT2, OXLD1, OXNAD1, OXR1, OXSM, PABPC5, PAICS, PAM16, PARK7, PARL, PARS2, PC, PCBD2, PCCA, PCCB, PCK2, PDE2A, PDHA1, PDHA2, PDHB, PDHX, PDK1, PDK2, PDK3, PDK4, PDP1, PDP2, PDPR, PDSS1, PDSS2, PET100, PET117, PEX11B, PGAM5, PGS1, PHB1, PHB2, PHYH, PICK1, PIF1, PIGBOS1, PINK1, PISD, PITRM1, PLGRKT, PLPBP, PLSCR3, PMAIP1, PMPCA, PMPCB, PNKD, PNPLA8, PNPO, PNPT1, POLB, POLDIP2, POLG, POLG2, POLQ, POLRMT, PPIF, PPM1K, PPOX, PPTC7, PRDX2, PRDX3, PRDX4, PRDX5, PRDX6, PRELID1, PRELID2, PRELID3A, PRELID3B, PREPL, PRIMPOL, PRKN, PRODH, PRODH2, PRORP, PRSS35, PRXL2A, PTCD1, PTCD2, PTCD3, PTGES2, PTGR3, PTPMT1, PTRH1, PTRH2, PUS1, PUSL1, PXMP4, PYCR2, PYURF, QDPR, QRSL1, QTRT1, RAB24, RAB5IF, RARS2, RBFA, RCC1L, RDH14, RECQL4, REXO2, RFK, RHOT1, RHOT2, RIDA, RMDN1, RMDN3, RMND1, RNASEH1, ROMO1, RPIA, RPUSD3, RPUSD4, RSAD1, RTL10, RTN4IP1, SAMM50, SARDH, SARS2, SCO1, SCO2, SCP2, SDHA, SDHAF1, SDHAF2, SDHAF3, SDHAF4, SDHB, SDHC, SDHD, SDR39U1, SDSL, SELENOO, SEPTIN4, SERAC1, SERHL2, SETD9, SFXN2, SFXN3, SFXN4, SFXN5, SHMT2, SIRT3, SIRT4, SIRT5, SLC25A1, SLC25A10, SLC25A11, SLC25A12, SLC25A13, SLC25A14, SLC25A16, SLC25A18, SLC25A20, SLC25A21, SLC25A22, SLC25A23, SLC25A24, SLC25A25, SLC25A26, SLC25A27, SLC25A28, SLC25A29, SLC25A30, SLC25A31, SLC25A32, SLC25A33, SLC25A35, SLC25A36, SLC25A37, SLC25A38, SLC25A39, SLC25A4, SLC25A40, SLC25A41, SLC25A42, SLC25A43, SLC25A44, SLC25A45, SLC25A46, SLC25A47, SLC25A48, SLC25A5, SLC25A51, SLC25A52, SLC25A53, SLC25A6, SLC30A9, SLC8B1, SLIRP, SMDT1, SMIM20, SMIM8, SNAP29, SND1, SOD1, SOD2, SPATA19, SPATA20, SPG7, SPHK2, SPHKAP, SPIRE1, SPR, SPRYD4, SPTLC2, SQOR, SSBP1, STAR, STARD7, STOM, STOML2, STX17, STYXL1, SUCLA2, SUCLG1, SUCLG2, SUGCT, SUOX, SUPV3L1, SURF1, SYNJ2BP, TACO1, TAMM41, TARS2, TCAIM, TDRKH, TEFM, TFAM, TFB1M, TFB2M, THEM4, THEM5, THG1L, THNSL1, TIMCC, TIMM10, TIMM10B, TIMM13, TIMM17A, TIMM17B, TIMM21, TIMM23, TIMM29, TIMM44, TIMM50, TIMM8B, TIMM9, TIMMDC1, TK2, TMEM11, TMEM126A, TMEM126B, TMEM143, TMEM14C, TMEM177, TMEM186, TMEM205, TMEM65, TMEM70, TMLHE, TOMM20, TOMM20L, TOMM22, TOMM34, TOMM40L, TOMM5, TOMM6, TOMM70, TOP1MT, TOP3A, TRAP1, TRIAP1, TRIT1, TRMT1, TRMT10C, TRMT2B, TRMT5, TRMT61B, TRMU, TRNT1, TRUB2, TSFM, TSPO, TST, TSTD1, TSTD3P, TTC19, TUFM, TWNK, TXN2, TXNRD1, TXNRD2, UCP1, UCP2, UCP3, UNG, UQCC1, UQCC2, UQCC3, UQCR10, UQCR11, UQCRB, UQCRC1, UQCRC2, UQCRFS1, UQCRH, UQCRQ, USP30, VARS2, VDAC1, VDAC2, VDAC3, VPS13D, VWA8, WARS2, XPNPEP3, YARS2, YBEY, YME1L1, YRDC

Column: Table2.XLSX-jVenn-WGCNA_Mito_Genes
Caption: Click here for additional data file
Genes (58): ABCD1, ACAD11, ACADSB, AGK, AIFM1, AMACR, ATAD3A, CARS2, CBR3, CDK5RAP1, COQ10A, COX4I1, DBT, DHRS7B, DNAJC15, DTYMK, EFHD1, GRPEL1, GRPEL2, HSPE1, IDH2, ISCU, IVD, LONP1, LYRM4, MAOA, MFF, MFN2, MRPL27, MRPL52, MRPS17, MRPS35, NAGS, NDUFB1, NDUFC1, NDUFV1, NGRN, NIT2, NSUN2, PANK2, PDE12, PDF, PLD6, PPA2, PRKACA, PXMP2, PYCR1, RDH13, SFXN1, SLC25A15, SLC25A19, SLC25A3, SLC25A34, TIMM22, TIMM8A, TOMM40, TOMM7, UQCC4
